Paper: PMC10036336
Source: Rummagene, which extracts columns of genes from supplementary tables. Genes are given as human symbols even where the study used another organism, and not in the table's order.

Column: 41467_2023_Article_37225.pdf-101-Unnamed_3
Genes (5): BAG6, CLIC1, C6orf47, MSH5, GPANK1

Column: 41467_2023_37225_MOESM3_ESM.xlsx-Fig_7A-Unnamed_1; 41467_2023_37225_MOESM3_ESM.xlsx-Fig_7A-Unnamed_8; 41467_2023_37225_MOESM3_ESM.xlsx-Fig_7A-Unnamed_15; 41467_2023_37225_MOESM3_ESM.xlsx-Fig_7A-Unnamed_22
Genes (6): C6orf47, BAG6, CLIC1, MSH5, PRB3, GPANK1

Column: 41467_2023_37225_MOESM3_ESM.xlsx-Fig_7E-Notes_1_dead_0_alive; 41467_2023_37225_MOESM3_ESM.xlsx-Supplementary_Fig_13D-Notes_1_dead_0_alive
Genes (5): BAG6, CLIC1, GPANK1, PRB3, C6orf47
